Paper: PMC4395533
Source: Rummagene, which extracts columns of genes from supplementary tables. Genes are given as human symbols even where the study used another organism, and not in the table's order.

Column: v1.xml-Table_1-Accessory_Protein
Genes (15): APEX1, APTX, FEN1, HMGB1, LIG1, MSH2, NEIL2, NTHL1, PARP1, PCNA, PNKP, TDG, WRN, XRCC1, YBX1
